Source: Rummagene, which extracts columns of genes from supplementary tables. Genes are given as human symbols even where the study used another organism, and not in the table's order.

Genes (13): RSPH4A, KRT5, SPAG1, CFTR, FOXJ1, MUC5AC, DNAAF4, DNALI1, GAPDH, CCP110, MKI67, DNAH5, CCDC40
Column: nn5c01981_si_001.pdf-1-Gene

Paper: PMC12177949
